Paper: PMC9219214
Source: Rummagene, which extracts columns of genes from supplementary tables. Genes are given as human symbols even where the study used another organism, and not in the table's order.

Column: 41065_2022_240_MOESM1_ESM.docx-4-Gene
Caption: Datasets of gene expression profiles GSE8**1**  Additional file 1: Supplementary Table 1. Details of the datasets used in this study. Supplementary Table 2. Shared differentially expressed genes (DEGs) from the datasets GSE28750, GSE57065, GSE65682 and GSE69528. Supplementary Table 3. Results of GO analysis for the up-regulated and down-regulated shared DEGs. Supplementary Table 4. Results of pathway analysis for the up-regulated and down-regulated shared DEGs. Supplementary Table 5. Genes with greatest GS value in the turquoise module. Supplementary Table 6. Key candidate genes with node degree >35 identified by PPI network
Genes (15): ANXA3, ARG1, CD177, CLEC4D, CNIH4, GADD45A, GPR84, GYG1, HK3, HP, IRAK3, METTL9, S100A12, TLR5, UPP1

Column: 41065_2022_240_MOESM1_ESM.docx-5-Gene
Genes (12): CCL5, CCR7, CD2, CD28, CD3E, CD4, IL2RB, ITGAM, LCK, MMP9, TLR8, ZAP70

Column: 41065_2022_240_MOESM1_ESM.docx-5-Gene_1
Genes (12): ARG1, CD247, CD27, CD3D, CD3G, ELANE, FYN, GATA3, IL7R, ITK, MPO, PRF1
